Gene lists read by software from the paper's tables and supplementary files (Rummagene). Names were converted to human gene symbols, whatever the organism studied; row order is not kept.

Genes (314): TPCN1 LARGE1 ATG5 SPDYA SPATA22 QKI MTMR3 KCNMA1 DNM1L HNRNPA2B1 OBSL1 CHRNB1 MYO7A SGCA ABCB8 CACNA1C RCAN1 TSC1 CACNB4 FAM47E OPN4 YBX3 KCNJ5 LIN54 AIMP2 GRIK4 MYBPC1 DUSP12 TTYH2 PTCD2 CHKB FLNB MYH15 PALLD IL6R THRA CAMK2G CDK5 MORF4L2 MYL6 CACNA1G GLYR1 FKBP1B VAMP8 KCTD18 CACNA1B PPARGC1A ARNT MYOCD CLCNKA MYLK TRPV3 LGALS1 SNAP25 MEF2D LMNA STBD1 SIRT2 DHTKD1 HIF1A SYNE1 CACNA2D2 LIF LDHC MBNL1 GPD1 EPM2A PCM1 SLC25A10 CLCN6 DVL1 HSPG2 NRG1 MYO6 PHKA2 KCNG3 BEST1 ARHGEF11 KCNMB3 CATSPER3 KCNQ3 NUDT9 NF1 KCNIP2 ATP2A1 ITGA7 TRPM6 HDAC9 SLC44A2 MOV10L1 GLRA3 TRPM4 KCNH1 TGFB2 DYSF ENSA OGA HDAC3 CLCC1 MYOM2 PGM2 SLC24A2 SLIT2 PSEN2 TRDN LDHA PGM3 CDH13 SLC37A4 KCNE3 OPA1 KCNAB2 INSR TBC1D1 GRIA2 POU6F1 CACNA2D3 CPS1 NEBL GABRG2 GABRE ASIC3 PRDM6 CLIC5 HDAC10 RALY PRPF18 LRRC23 MTDH GRIA3 GUCY1A1 EDNRA USF1 MEF2B SCN5A SCN9A ZMIZ2 AFG3L2 SMAD5 TRPV4 SOX6 CERT1 ACHE ITGB5 TPM3 GRID1 CNGA3 OXTR BOC BEST3 BMP4 RYR1 PCK2 P2RX6 PC SLC1A4 CALD1 PDLIM5 ANKRD39 P2RX5 SUB1 NEXN MYL9 SDCBP2 TRPC1 NEO1 CREM LDB3 DNAAF3 NALCN FLNC KCNT2 P2RX7 SLC2A8 P4HA1 PTGS1 NDUFAF6 PDK1 FKTN KCNU1 CPT1B SMTN RASA3 SCN3A MYL4 RBFOX1 ENO1 JPH1 APOL1 LAMA5 MGRN1 IFRD1 GLRB GABRA2 ILK DNER PPP1R12B EP300 CACNA1H CHRND PXN STIM1 ADORA2A FN1 KCTD20 MCOLN2 NRAP PPARD NRDC MEF2C SHKBP1 G6PC3 TAGLN3 FXYD6 BTG1 CACNA1E TACC2 PDLIM3 TBX3 KCND3 CACNA2D4 MUSK FXR1 OGDH MFN2 NEB CLCN2 BIN1 SYNE2 UEVLD NCOA2 CACNA1D MKNK2 HINFP HRAS MYO9A DTNA EDN3 SCN1A CHRNE PKD1L2 SLMAP ANKRD23 SLC26A7 CHRNA5 JAG2 CFAP45 ARHGEF25 TPCN2 HTR3E NDUFS3 IL6ST PFKFB1 CHODL RIPOR2 DMWD PHKG1 ANXA6 CAST PFKM LEF1 EIF4E2 ABCC4 SORBS3 TTN GAR1 ZEB1 KCNK2 MCOLN1 SORBS1 CALCRL ANO1 RYR2 LMCD1 APC TRPM3 ASPH ARF1 ENO3 FHL3 TCF7L2 DMD KCNJ15 CHRNG GANC MEF2A ANO9 CAPN3 USP5 PRXL2A SRCAP PHKB SORBS2 MYL12B TEAD4 RARB ITPR1 TBCE MYO5A MDH2 DYRK2 UGP2 EVC PPP1CB HCN3 AKT2 NDUFC2-KCTD14 CALM1 PFKL GABRB2 CHRNA1 NOX5 SVIL PPP1R1A
Column: pgen.1005827.s005.xlsx-Our_Screen_-_Raw-Unnamed_0
Caption: established to denote relevant changes in splicing regulated by Stau1 (Fig 3C and 3D, **S1 Table**)  RT-PCR splicing screen information.This excel file contains: Tab 1: The raw data PSI values from all four conditions performed in this study, Tab 2: The ASEs PSI values from DM1 conditions compared to CTRL from Klinck et al., 2014, Tab 3: The comparison between ASEs in DM1 between Klinck et al., 2014 and the splicing screen from the current study, Tabs 5 and 6: Comparison between ASEs regulated by Stau1 to MBNL1 and/or RBFOX1. All PSI≥5% were considered for any analysis comparing our data with that our Klinck et al., 2014., Tab 6: The subfamilies of Alu elements in Stau1-regulated targets.(XLSX)  Click here for additional data file

Genes (67): UEVLD SGCA TBC1D1 MYLK CLCC1 MYL6 MTMR3 CHRNA1 TACC2 APC CHRNA5 ARHGEF11 ENO3 KCNK2 QKI PHKB TRPC1 MORF4L2 SYNE2 CACNA1C FKTN DUSP12 PPP1R12B HCN3 TRPM4 CLCN2 SORBS2 SMTN HDAC3 NEO1 ABCB8 SLC44A2 MUSK MYO5A TTN MOV10L1 PDLIM3 EVC SIRT2 HDAC10 CAST ASPH CAMK2G DTNA CHRNG SCN9A CDK5 CREM YBX3 SYNE1 ACHE MEF2D CALD1 KCNH1 PHKA2 TRPV4 LEF1 SLC26A7 PTCD2 TCF7L2 PCM1 DMD GANC SMAD5 TPCN2 INSR ITPR1
Column: pgen.1005827.s005.xlsx-DM1_ASEs_common_to_both-ASEs_in_Cote_Jasmin_with_5_PSI_change_from_WT_to_DM1

Genes (46): APC ITPR1 TPCN2 DMD SCN9A ABCB8 PDLIM3 SYNE2 NEO1 QKI ACHE CHRNG TRPM4 CDK5 CLCC1 KCNK2 CHRNA5 TRPV4 CAST ARHGEF11 MYO5A MEF2D CLCN2 HCN3 PPP1R12B TACC2 LEF1 SMAD5 TCF7L2 CACNA1C SGCA DUSP12 CAMK2G TTN MORF4L2 SORBS2 SMTN TRPC1 DTNA MYL6 EVC INSR YBX3 MUSK PHKA2 SYNE1
Column: pgen.1005827.s005.xlsx-DM1_ASEs_common_to_both-ASEs_common_to_both

Genes (107): CACNB4 G6PC3 SGCA TRPV4 PHKA2 FLNC NUDT9 ARHGEF25 MYO6 KCNU1 NDUFC2-KCTD14 ANKRD23 RCAN1 ASIC3 SORBS3 PDK1 ABCC4 LRRC23 PPARGC1A GLRB THRA OGDH INSR SMAD5 DYRK2 CAPN3 SHKBP1 CATSPER3 CPT1B ENO3 SUB1 CNGA3 KCTD20 DTNA IL6R MCOLN2 HRAS TTYH2 MFN2 P2RX6 CACNA1C SPATA22 TPCN2 EVC ARF1 SIRT2 SYNE1 TEAD4 KCNK2 MOV10L1 PHKG1 GAR1 NRG1 UEVLD SVIL CREM DNER PKD1L2 CACNA1B TBC1D1 SORBS2 ASPH OGA DHTKD1 PTGS1 POU6F1 MGRN1 MORF4L2 ADORA2A CLCN2 MYOCD NOX5 DVL1 RYR1 LIN54 DMD MEF2C CFAP45 PGM2 MTMR3 NCOA2 CPS1 PCK2 HDAC9 TPM3 LMNA VAMP8 SLC26A7 P2RX5 GANC PRXL2A TRPM4 EDNRA SCN9A KCNH1 TRPV3 PGM3 ENO1 SLC2A8 ITPR1 MEF2B HNRNPA2B1 OBSL1 TCF7L2 DNM1L PTCD2 PPP1R12B
Column: pgen.1005827.s005.xlsx-MBNL1_and_Stau1-Gene_name_1; pgen.1005827.s005.xlsx-RBFOX1_and_Stau1-Gene_name_1

Genes (15): INSR DTNA SYNE1 MOV10L1 ENO3 KCNH1 CLCN2 OBSL1 SLC2A8 CACNA1C SORBS2 EVC GANC CATSPER3 SIRT2
Column: pgen.1005827.s005.xlsx-RBFOX1_and_Stau1-Common_to_both_screens

Genes (40): CREM PGM2 DUSP12 BTG1 SOX6 MOV10L1 LMCD1 NCOA2 MUSK SIRT2 ZEB1 SYNE2 PPP1R12B HDAC9 TBC1D1 ANK2 PKD1L2 NRG1 MYO6 GABRG2 GLRB CLCN6 TRPM4 PRDM6 LDHC PRXL2A POU6F1 MFN2 FKTN KCNT2 PDK1 IL6ST OGDH INSR MYOCD ITGA7 RYR1 CLCN2 PHKG1 SMAD5
Column: pgen.1005827.s005.xlsx-Alu_subfamilies_in_Stau1_ASEs-Unnamed_1

Paper: PMC4733145
